Paper: PMC3494018
Source: Rummagene, which extracts columns of genes from supplementary tables. Genes are given as human symbols even where the study used another organism, and not in the table's order.

Column: 32691_Gibson_DataSheet1.XLSX-FLDGM_1_std-Gene; 32691_Gibson_DataSheet1.XLSX-FLDGM_1_raw-Gene; 32691_Gibson_DataSheet3.XLSX-Fluidigm_i-Supplementary_Table_1A
Caption: Raw and transformed illumina and fluidigm data  Click here for additional data file
Genes (92): NDEL1, BUB3, IMP3, RTP4, MBOAT7, HCK, DICER1, NIBAN3, TLR7, CCND2, FOS, IFNA8, WIPF1, CLEC4A, NFKB1, CASP8, CLEC4D, RPUSD2, TIRAP, HSD17B11, TNS1, IL10RB, IL10, ZNF682, CLEC2D, OCIAD1, TTC4, IFIH1, STXBP3, SAE1, GMPR, RASGRP3, BLK, STK17B, IRF1, LY6E, ARHGEF3, FCRLA, C5AR1, FADD, STX3, TLR5, CD19, VPREB3, SLAMF6, CD86, NUMB, PBX1, TLR2, DMC1, HPSE, TLR6, MCL1, ZDHHC18, RIGI, ZNF14, OASL, IL1B, CD79B, TLR4, DTWD2, TLR8, AKT1, JUN, TNF, SELENBP1, HMBS, IRAK1, IFITM2, YARS1, CLEC4C, SEMA6B, MYD88, MXD1, BCR, RTF1, AQP9, CD79A, IKBKB, BLZF1, USP49, CD46, CD40, ADRA2C, TSEN34, FBXL5, EBF1, CXCL8, NLRP8, CD72, IL17RD, SBK1

Column: 32691_Gibson_DataSheet1.XLSX-FLDGM_2_std-GENE
Caption: Raw and transformed illumina and fluidigm data  Click here for additional data file
Genes (82): HSD17B11, LAGE3, IRF7, TENT2, DDX24, CLEC4D, BLZF1, IFIT2, SAMD9L, RSAD2, ARHGEF3, AKT1, FBL, SERPING1, SLC4A1, NUMB, SEMA6B, C5AR1, FOS, CD19, GMPR, NFKB1, OCIAD2, PBX1, ZFAND5, CLEC4C, SLK, IFIT1B, TNS1, IL10RB, BCLAF1, CD79B, SIRPA, IRF1, TSEN34, IL10, PHC2, SNCA, NLRP8, TRIM33, OR2W3, CD79A, ZNF14, HNRNPK, RIGI, SRP54, NUP214, FCRLA, OASL, USP49, HMBS, DYRK1A, IMP3, ZDHHC18, JAML, OAS3, CXCL8, CLEC4A, IRAK1, STXBP3, RPUSD2, MX1, DMC1, NPTN, EPSTI1, MBOAT7, CD72, CD86, RASGRP3, WIPF1, CD40, IKBKB, AQP9, EBF1, SAE1, VPREB3, POU2AF1, HERC5, AFF3, OCIAD1, SNRPD2, HCK

Column: 32691_Gibson_DataSheet1.XLSX-FLDGM_2_raw-GENE; 32691_Gibson_DataSheet3.XLSX-Fluidigm_ii-Supplementary_Table_1B
Caption: Raw and transformed illumina and fluidigm data  Click here for additional data file
Genes (88): DTWD2, HSD17B11, DYRK1A, SNCA, SEMA6B, JAML, EBF1, SAE1, CD79B, CLEC4C, CD19, SERPING1, CLEC4D, OCIAD2, OASL, PHC2, BLZF1, NFKB1, BLK, EPSTI1, IRF1, OCIAD1, NUP214, OR2W3, SLC4A1, CD79A, SNRPD2, SAMD9L, ZNF682, NUMB, BCLAF1, VPREB3, IL10RB, CD86, IFIT2, CD40, ZDHHC18, AFF3, STXBP3, NIBAN3, SELENBP1, IRF7, GMPR, HNRNPK, SRP54, POU2AF1, TRIM33, IFIT1B, HMBS, IL10, FBL, TSEN34, AQP9, IL17RD, IMP3, TENT2, MBOAT7, SIRPA, USP49, RASGRP3, HERC5, AKT1, DDX24, WIPF1, PBX1, FCRLA, ARHGEF3, TNS1, DMC1, CD72, CXCL8, SLK, LAGE3, OAS3, HCK, IRAK1, RSAD2, FOS, ZNF14, NPTN, ZFAND5, MX1, RPUSD2, C5AR1, IKBKB, CLEC4A, RIGI, NLRP8
